Paper: PMC11901475
Gene lists read by software from the paper's tables and supplementary files (Rummagene). Names were converted to human gene symbols, whatever the organism studied; row order is not kept.

Column: molecules-30-01055.nxml-Table_1-Gene_Name
Genes (7): ACE CNGA1 DPP4 GAPDH JAK2 LTB4R MT-CO2
